Paper: PMC11231245
Gene lists read by software from the paper's tables and supplementary files (Rummagene). Names were converted to human gene symbols, whatever the organism studied; row order is not kept.

Column: 41598_2024_Article_64124.nxml-Table_1-Typology
Genes (5): C5, C2, C6, C3, C9
